Paper: PMC8859466 (part 1 of 2)
Gene lists read by software from the paper's tables and supplementary files (Rummagene). Names were converted to human gene symbols, whatever the organism studied; row order is not kept.

Column: Table_2.xlsx-MII_vs_GV-Gene_name
Caption: and 450 proteins were over-expressed, and 313 proteins were under-expressed in the MII oocyte (**Supplementary Table S2**)  Differentially expressed proteins  Click here for additional data file
Genes (724): AAMP, AASDHPPT, ABCB1, ABCF1, ACACA, ACCSL, ACLY, ACSBG1, ACTL6A, ACTR2, ACYP1, ADAD1, ADD3, ADGRG1, ADIRF, ADRM1, AFDN, AFG2A, AGFG1, AHSA1, AIMP1, AKAP1, AKAP13, AKIRIN2, ALDH18A1, ALG13, AMIGO2, ANKLE2, ANLN, ANXA1, ANXA2, ANXA4, APBA1, APLP2, APOA1, APOC3, AQR, ARAP1, ARF4, ARFGAP1, ARFGAP2, ARFGAP3, ARG2, ARHGAP11A, ARHGEF7, ARIH1, ARL6IP1, ARPC1B, ARPIN, ART3, ASAH2, ASAP1, ASPM, ATF7, ATG5, ATL2, ATP1A1, ATP1B3, ATP2B1, AURKC, BAIAP2, BAIAP2L1, BANF1, BANP, BAZ1A, BCL2L10, BET1L, BMP15, BOD1, BRCA2, BRD7, BSG, BTBD10, BTF3, BUB1, BUB1B, BUB3, BYSL, C12orf57, C1orf35, C3, C4A, C6, C7, C8G, C9, CALD1, CAMK1, CAPRIN2, CARD19, CASC3, CASP6, CASTOR1, CBFB, CBLL1, CBX3, CCDC124, CCDC88A, CCDC88C, CCNB1, CCZ1, CD276, CD2BP2, CD59, CD5L, CD99, CDC123, CDC27, CDC40, CDC7, CDH15, CDK11B, CDK9, CDKN2AIP, CENPE, CEP164, CEP170, CEP44, CERS4, CERS5, CETN2, CFH, CHEK1, CHERP, CHL1, CHMP2B, CIP2A, CKAP2, CLIP1, CLPX, CLTB, CLYBL, CMAS, CMTR1, CNBP, CNN2, CNOT10, CNOT11, COMMD6, COPG2, CORO1C, CPD, CPEB1, CPEB3, CRKL, CRYGB, CSDE1, CSK, CTBP2, CTBS, CTNNB1, CTNNBL1, CTNND1, CTTN, CYB5B, CYSTM1, DAAM1, DAB2IP, DAZAP1, DBT, DCAF7, DCAF8, DCTPP1, DCUN1D5, DDX17, DDX21, DDX4, DDX43, DGCR6L, DHX30, DHX36, DKC1, DLG2, DLG5, DNAJA4, DNAJB4, DNAJB6, DNM3, DNMT1, DOCK7, DONSON, DOP1A, DPY30, DR1, DRAP1, DYNC2LI1, EDC3, EDF1, EDRF1, EEF1E1, EFHD2, EHBP1, EHD4, EIF2S3, EIF3H, EIF4E2, EIF4ENIF1, EIF4H, ELAVL2, ELMO2, ELOB, ENY2, EPSTI1, ERH, ESPL1, ESRP1, ESS2, ESYT3, F11R, FAM107B, FAM151B, FAM241B, FAM91A1, FARSB, FBXL20, FDFT1, FEN1, FGA, FGG, FHIP1B, FKBP8, FLNA, FMNL2, FMR1, FSCN1, FSD1, FSTL3, FUBP1, FYB2, FYN, GAR1, GCA, GDF9, GEMIN6, GEMIN8, GET4, GFPT2, GGA2, GGT6, GLA, GLG1, GLS2, GMNN, GNA13, GNG2, GOLGA2, GOLGA3, GOLGA5, GOLM1, GOT1, GRSF1, GTF2B, GTSF1, H1-3, H1-4, H1-8, H3-3A, HABP4, HDLBP, HELLS, HENMT1, HERC4, HIF1AN, HMGB1, HMGB2, HMMR, HNRNPA1, HNRNPA2B1, HNRNPC, HNRNPD, HNRNPF, HNRNPL, HNRNPM, HNRNPR, HNRNPU, HNRNPUL2, HP, HPF1, HPX, HSPB1, HVCN1, HYPK, IGFBP7, IMPA1, INHBA, INSRR, INTS3, IPO8, IQCB1, IRAG2, ISOC1, IST1, ITGB1, ITGB3, ITGB4, ITGB5, ITPRID2, JAM2, JPH3, JPT1, KANK1, KDM3A, KHDRBS2, KIAA1217, KIF11, KIF14, KIF15, KIF18A, KIF20A, KIF20B, KIF23, KIF2C, KIF4A, KIFC1, KIT, KLHL11, KMT2C, KNSTRN, KPNA2, KPNA7, KRT18, LAD1, LAMB1, LARP7, LCP1, LDAF1, LEPROT, LGALS8, LIN28A, LLGL1, LMF1, LMNB1, LMO7, LOC102724594, LONP2, LPIN2, LRRC40, LRRC42, LSG1, LSM14B, LSR, LTV1, LYRM7, LZIC, MACROH2A2, MAD2L1, MAEL, MAP1S, MAP2K1, MAP2K7, MAPK14, MAPKAPK5, MAPRE1, MAPT, MARCKS, MARCKSL1, MARF1, MARK1, MARK2, MARK3, MASTL, MCM2, MCM6, MCMBP, MDK, MED6, MED7, MELK, METTL14, METTL3, METTL6, MIA2, MICU2, MIS18A, MKLN1, MKNK1, MORC3, MOS, MPRIP, MPZL1, MRPL37, MRPL58, MRPS28, MSH2, MSMO1, MTA3, MTMR2, MTMR6, MTRES1, MTREX, MTSS1, MTUS1, MVD, MYLK, MYO1B, MYO1E, MYO5B, NANS, NAPRT, NARF, NBEAL2, NCAM1, NCKIPSD, NCOA2, NCOA3, NDC80, NDE1, NDEL1, NDRG3, NDUFA2, NDUFA7, NDUFB5, NDUFV1, NEIL3, NELFA, NGLY1, NISCH, NPM1, NPM3, NRBP1, NTPCR, NUCLEOLIN, NUDCD3, NUDT15, NUF2, NUFIP2, NUMA1, NUP107, NUP133, NUP153, NUP160, NUP214, NUP35, NUP37, NUP42, NUP85, NUSAP1, OOSP2, ORC1, ORMDL1, OSBPL9, OXR1, PABPN1L, PACSIN2, PAH, PAIP1, PALLD, PARD3, PARD3B, PARL, PARP1, PBK, PCNA, PCNP, PDLIM2, PDS5A, PELP1, PEX1, PHEX, PIH1D1, PITRM1, PLA2G4A, PLAA, PLEKHA7, PLEKHG1, PLIN2, PLK1, PLRG1, PLS3, PLXNB2, PNLDC1, PNP, POC5, POLM, POLR2A, POLR2C, POLR2J, PPIH, PPIP5K2, PPP1R12A, PPP2CB, PPP2R1B, PPP3R1, PPP4R3A, PRC1, PRCP, PRKAR1A, PRKAR2B, PRKCH, PROSER1, PRPF3, PRPSAP2, PRRC2A, PRRG1, PSMD4, PSMD5, PSMD9, PSPC1, PTBP2, PTK2, PTTG1, QKI, RAB11A, RAB21, RAB25, RAB8A, RABAC1, RADIL, RAE1, RAI14, RALA, RALGAPA1, RAP2A, RARRES1, RARS2, RBBP4, RBBP5, RBBP7, RBM17, RBM4B, RBMX, RBPMS2, RCBTB2, RCC2, RCN2, RCOR1, RFC4, RFK, RGN, RGS16, RHPN2, RIDA, RMC1, RNASEK, RNF113A, RNF213, RPL11, RPS15A, RPS6KA3, RPS6KA4, RRAGC, RRBP1, S100A13, SACM1L, SAP30, SASS6, SBDS, SCAF8, SCLT1, SDHAF2, SEC23B, SEC24D, SELENOH, SEMA4C, SERBP1, SESTD1, SET, SF3A3, SFPQ, SGF29, SH2B1, SH3BGRL, SH3PXD2A, SHCBP1, SIN3A, SKA1, SLBP, SLC16A1, SLC16A3, SLC1A5, SLC25A13, SLC39A10, SMAP1, SMARCA5, SMC1B, SMCHD1, SMCO4, SMN1, SMU1, SNF8, SNRNP40, SNRPC, SNRPF, SNX2, SORT1, SPART, SPAST, SPATS2, SPECC1L, SPP2, SPTLC1, SRI, SRRM2, SRSF4, SSB, STAT3, STAU1, STK26, STK31, STK35, STK38, STX10, STX12, STX3, STX6, STX7, STX8, STXBP3, STXBP5L, SUB1, SUMO2, SUN1, SUPT5H, SWT1, SYNCRIP, SYNRG, SYT5, SYTL3, SYTL4, TACC3, TADA3, TAF5, TAF7, TARDBP, TARS1, TBC1D15, TBCC, TCERG1, TCOF1, TCP11, TDRD1, TDRD10, TDRD6, TDRKH, TERF2IP, TESC, TEX15, TEX264, TGM2, THOC3, TIAL1, TIPIN, TJP1, TM2D3, TMED4, TMEM109, TMEM128, TMEM177, TMEM245, TMEM33, TMEM50B, TNPO1, TOMM70, TOR1AIP1, TP63, TPM1, TPM3, TPM4, TPX2, TRAFD1, TRAPPC3, TRIOBP, TRMT5, TTC4, TTC5, TTF2, TUBAL3, TUBB, TXNDC9, TYMS, TYW1, U2AF2, UBA52, UBAC2, UBAP1, UBAP2, UBAP2L, UBE2C, UBE2H, UBE2I, UBE2S, UBE2W, UBXN4, UHRF2, USP16, USP25, VAMP7, VCAN, VIM, VLDLR, VPS29, VPS8, VRK1, VWA7, WASL, WBP11, WDHD1, WDR19, WDR45B, WEE2, WIPF2, WNK3, WTAP, XAB2, XPC, XPO4, XRCC1, YAP1, YBX2, YBX3, YTHDF1, YTHDF2, ZAR1, ZAR1L, ZCCHC8, ZDHHC13, ZFAND2A, ZFAND5, ZFHX3, ZGLP1, ZNF182, ZNF19, ZSWIM3, ZWINT

Column: Table_4.xlsx-Regulated_list-Gene_name
Caption: function and characteristic. These DEPs were assigned to 25 COG/KOG categories (Figure 3 and **Supplementary Table S4**)  COG/KOG classification analysis  Click here for additional data file
Genes (597): AAMP, AASDHPPT, ABCB1, ABCF1, ACACA, ACCSL, ACLY, ACSBG1, ACTL6A, ACTR2, ACYP1, ADAD1, ADD3, ADGRG1, ADRM1, AFDN, AFG2A, AGFG1, AHSA1, AIMP1, AKAP1, AKAP13, AKIRIN2, ALDH18A1, ALG13, AMIGO2, ANLN, ANXA1, ANXA2, ANXA4, APBA1, APLP2, AQR, ARAP1, ARF4, ARFGAP1, ARFGAP2, ARFGAP3, ARG2, ARHGAP11A, ARHGEF7, ARIH1, ARPC1B, ARPIN, ASAH2, ASAP1, ASPM, ATF7, ATG5, ATL2, ATP1A1, ATP1B3, ATP2B1, AURKC, BAIAP2, BANF1, BAZ1A, BET1L, BMP15, BRCA2, BRD7, BTBD10, BTF3, BUB1, BUB1B, BUB3, BYSL, C1orf35, C3, C4A, C7, CAMK1, CASC3, CASP6, CBFB, CBLL1, CBX3, CCDC124, CCDC88A, CCDC88C, CCNB1, CCZ1, CD276, CD2BP2, CD5L, CDC123, CDC27, CDC40, CDC7, CDH15, CDK11B, CDK9, CENPE, CERS4, CERS5, CETN2, CFH, CHEK1, CHERP, CHL1, CHMP2B, CLIP1, CLPX, CLTB, CMTR1, CNBP, CNN2, CNOT10, CNOT11, COPG2, CORO1C, CPD, CPEB1, CPEB3, CRKL, CSK, CTBP2, CTBS, CTNNB1, CTNNBL1, CTNND1, CTTN, CYB5B, DAAM1, DAB2IP, DAZAP1, DBT, DCAF7, DCAF8, DCUN1D5, DDX17, DDX21, DDX4, DDX43, DGCR6L, DHX30, DHX36, DKC1, DLG2, DLG5, DNAJA4, DNAJB4, DNAJB6, DNM3, DNMT1, DOCK7, DONSON, DOP1A, DPY30, DR1, DRAP1, DYNC2LI1, EDC3, EDF1, EEF1E1, EFHD2, EHBP1, EHD4, EIF2S3, EIF3H, EIF4E2, EIF4H, ELAVL2, ELMO2, ELOB, ENY2, ERH, ESPL1, ESRP1, ESS2, ESYT3, F11R, FAM151B, FAM91A1, FARSB, FBXL20, FDFT1, FEN1, FGG, FHIP1B, FKBP8, FLNA, FMNL2, FSD1, FSTL3, FUBP1, FYN, GAR1, GCA, GDF9, GET4, GFPT2, GGA2, GGT6, GLA, GLG1, GLS2, GNA13, GNG2, GOLGA2, GOLGA5, GOT1, GRSF1, GTF2B, GTSF1, H1-3, H1-4, H1-8, H3-3A, HABP4, HDLBP, HELLS, HENMT1, HERC4, HIF1AN, HMGB1, HMGB2, HNRNPA1, HNRNPA2B1, HNRNPC, HNRNPD, HNRNPF, HNRNPL, HNRNPM, HNRNPR, HNRNPU, HNRNPUL2, HP, HPF1, HPX, HSPB1, HYPK, IMPA1, INHBA, INSRR, INTS3, IPO8, IQCB1, ISOC1, IST1, ITGB1, ITGB3, ITGB4, ITGB5, JAM2, JPH3, KANK1, KDM3A, KHDRBS2, KIF11, KIF14, KIF15, KIF18A, KIF20A, KIF20B, KIF23, KIF2C, KIF4A, KIFC1, KIT, KLHL11, KMT2C, KPNA2, KPNA7, KRT18, LAMB1, LARP7, LCP1, LEPROT, LGALS8, LIN28A, LLGL1, LMNB1, LMO7, LOC102724594, LONP2, LPIN2, LRRC40, LSG1, LSM14B, LTV1, MACROH2A2, MAD2L1, MAP1S, MAP2K1, MAP2K7, MAPK14, MAPKAPK5, MAPRE1, MAPT, MARK1, MARK2, MARK3, MASTL, MCM2, MCM6, MCMBP, MED6, MED7, MELK, METTL14, METTL3, METTL6, MICU2, MKLN1, MKNK1, MORC3, MOS, MPRIP, MRPL58, MRPS28, MSH2, MSMO1, MTA3, MTMR2, MTMR6, MTRES1, MTREX, MVD, MYLK, MYO1B, MYO1E, MYO5B, NANS, NAPRT, NARF, NBEAL2, NCAM1, NCKIPSD, NCOA2, NCOA3, NDC80, NDE1, NDEL1, NDRG3, NDUFA2, NDUFA7, NDUFB5, NDUFV1, NEIL3, NGLY1, NISCH, NRBP1, NUCLEOLIN, NUDCD3, NUF2, NUP107, NUP133, NUP153, NUP160, NUP214, NUP35, NUP37, NUP85, ORC1, ORMDL1, OSBPL9, OXR1, PABPN1L, PACSIN2, PAH, PAIP1, PALLD, PARD3, PARD3B, PARL, PARP1, PBK, PCNA, PDLIM2, PDS5A, PEX1, PHEX, PIH1D1, PITRM1, PLA2G4A, PLAA, PLEKHA7, PLEKHG1, PLK1, PLRG1, PLS3, PLXNB2, PNLDC1, PNP, POLM, POLR2A, POLR2C, POLR2J, PPIH, PPIP5K2, PPP1R12A, PPP2CB, PPP2R1B, PPP3R1, PPP4R3A, PRC1, PRCP, PRKAR1A, PRKAR2B, PRKCH, PRPF3, PRPSAP2, PSMD4, PSMD5, PSMD9, PSPC1, PTBP2, PTK2, QKI, RAB11A, RAB21, RAB25, RAB8A, RABAC1, RADIL, RAE1, RAI14, RALA, RALGAPA1, RAP2A, RARS2, RBBP4, RBBP5, RBBP7, RBM17, RBM4B, RBMX, RBPMS2, RCBTB2, RCC2, RCN2, RCOR1, RFC4, RFK, RGN, RGS16, RHPN2, RIDA, RMC1, RNF113A, RPL11, RPS15A, RPS6KA3, RPS6KA4, RRAGC, RRBP1, SACM1L, SBDS, SCAF8, SDHAF2, SEC23B, SEC24D, SEMA4C, SERBP1, SESTD1, SET, SF3A3, SFPQ, SGF29, SH2B1, SH3BGRL, SH3PXD2A, SIN3A, SKA1, SLBP, SLC16A1, SLC16A3, SLC1A5, SLC25A13, SLC39A10, SMAP1, SMARCA5, SMC1B, SMN1, SMU1, SNF8, SNRNP40, SNRPC, SNRPF, SNX2, SORT1, SPART, SPAST, SPECC1L, SPTLC1, SRI, SRRM2, SRSF4, SSB, STAT3, STAU1, STK26, STK35, STK38, STX10, STX12, STX3, STX6, STX7, STX8, STXBP3, STXBP5L, SUB1, SUMO2, SUN1, SUPT5H, SWT1, SYNCRIP, SYNRG, SYT5, SYTL3, SYTL4, TADA3, TAF5, TAF7, TARDBP, TARS1, TBC1D15, TBCC, TCERG1, TCP11, TDRD1, TDRD6, TDRKH, TESC, THOC3, TIAL1, TIPIN, TJP1, TM2D3, TMED4, TMEM177, TMEM245, TMEM33, TMEM50B, TNPO1, TOMM70, TPM1, TPM3, TPM4, TRAPPC3, TRIOBP, TRMT5, TTC4, TTF2, TUBAL3, TUBB, TXNDC9, TYMS, TYW1, U2AF2, UBA52, UBAC2, UBE2C, UBE2H, UBE2I, UBE2S, UBE2W, UBXN4, UHRF2, USP16, USP25, VAMP7, VCAN, VIM, VLDLR, VPS29, VPS8, VRK1, VWA7, WASL, WBP11, WDHD1, WDR19, WDR45B, WEE2, WIPF2, WNK3, WTAP, XAB2, XPC, XPO4, XRCC1, YAP1, YBX2, YBX3, YTHDF1, YTHDF2, ZCCHC8, ZDHHC13, ZFAND2A, ZFAND5, ZFHX3, ZGLP1, ZNF182, ZNF19

Column: Table_6.xlsx-Up_Pathway2Protein-Gene_name
Caption: We next used KEGG pathway analysis to delineate the protein functions (Figure 5 and **Supplementary Table S6**)  KEGG pathway enrichment analysis  Click here for additional data file
Genes (174): AASDHPPT, ACTL6A, ACTR2, AFG2A, ALDH18A1, APOA1, APOC3, AQR, ASAH2, ATG5, BAIAP2, BRCA2, BRD7, BUB1, BUB1B, BUB3, C4A, C6, C7, C8G, C9, CAMK1, CASC3, CCNB1, CDC27, CDC40, CDC7, CETN2, CFH, CHEK1, CHERP, CHMP2B, CLIP1, CRKL, CTBP2, CTNNB1, CTNNBL1, CTNND1, CTTN, DAB2IP, DBT, DCTPP1, DNMT1, DYNC2LI1, ESPL1, F11R, FDFT1, FEN1, FGA, FGG, FYN, GAR1, GEMIN8, GFPT2, GLA, GLS2, GNG2, GOT1, GTF2B, H3-3A, HERC4, HMGB1, HMMR, HNRNPA1, HNRNPC, IMPA1, INHBA, INSRR, KDM3A, KIF23, KMT2C, KPNA2, KRT18, LAMB1, LLGL1, LMNB1, LOC102724594, MAD2L1, MAP2K1, MAP2K7, MAPK14, MCM2, MCM6, MKNK1, MOS, MSH2, MSMO1, MTREX, NAPRT, NCOA2, NCOA3, NEIL3, NGLY1, NUP107, NUP153, NUP160, NUP214, NUP37, NUP42, NUP85, ORC1, PABPN1L, PARP1, PCNA, PLA2G4A, PLAA, PLK1, PLRG1, PNP, POLR2A, POLR2C, POLR2J, PPIH, PPIP5K2, PPP2R1B, PRCP, PRKCH, PRPF3, PTTG1, RAE1, RALA, RARS2, RBBP4, RBBP5, RBM17, RCOR1, RFC4, RFK, RPS6KA4, SACM1L, SAP30, SBDS, SEMA4C, SF3A3, SH2B1, SLC1A5, SMC1B, SMN1, SNRNP40, SNRPC, SNRPF, SNX2, SPTLC1, SRSF4, SSB, STAT3, STX10, STX12, STX3, STX6, STX7, STXBP5L, SUMO2, TACC3, TADA3, TAF5, TARS1, TBC1D15, TCERG1, THOC3, TUBAL3, TYMS, UBE2C, UBE2H, UBE2I, UBE2S, UBE2W, USP25, VAMP7, VCAN, WBP11, WEE2, XAB2, XPC

Column: Table_6.xlsx-Down_Pathway2Protein-Gene_name
Caption: We next used KEGG pathway analysis to delineate the protein functions (Figure 5 and **Supplementary Table S6**)  KEGG pathway enrichment analysis  Click here for additional data file
Genes (114): ACACA, ACLY, ACSBG1, ACYP1, AFDN, AGFG1, AKAP13, ALG13, ARAP1, ARFGAP1, ARFGAP2, ARFGAP3, ARG2, ARHGEF7, ARPC1B, ATP1A1, ATP2B1, BET1L, BMP15, C3, CALD1, CD276, CD59, CDH15, CERS4, CERS5, CLTB, CMAS, CNOT10, CPEB1, CPEB3, DAAM1, DAZAP1, DHX36, DKC1, DLG2, DNM3, EDC3, EHD4, EIF2S3, EIF3H, EIF4E2, ELMO2, ELOB, FARSB, FLNA, GDF9, GEMIN6, GGA2, GGT6, GLG1, GNA13, HNRNPM, HSPB1, IST1, ITGB1, ITGB3, ITGB4, ITGB5, KIT, LMO7, LPIN2, LSG1, MAPKAPK5, MARCKS, MARCKSL1, MPZL1, MTMR6, MYLK, NCAM1, NDUFA2, NDUFA7, NDUFB5, NDUFV1, NTPCR, PAH, PAIP1, PARD3, PEX1, PLIN2, PNLDC1, POLM, PPP1R12A, PPP3R1, RAB11A, RAB8A, RBMX, RGN, RPL11, RPS15A, RPS6KA3, RRBP1, SEC23B, SLC16A3, SMAP1, SNF8, SORT1, SPART, TAF7, TCOF1, TGM2, TJP1, TP63, TPM3, TPM4, TTF2, TUBB, UBA52, VIM, VPS29, WASL, WIPF2, XRCC1, ZFHX3

Column: Table_6.xlsx-all_Pathway2Protein-Gene_name
Caption: We next used KEGG pathway analysis to delineate the protein functions (Figure 5 and **Supplementary Table S6**)  KEGG pathway enrichment analysis  Click here for additional data file
Genes (288): AASDHPPT, ACACA, ACLY, ACSBG1, ACTL6A, ACTR2, ACYP1, AFDN, AFG2A, AGFG1, AKAP13, ALDH18A1, ALG13, APOA1, APOC3, AQR, ARAP1, ARFGAP1, ARFGAP2, ARFGAP3, ARG2, ARHGEF7, ARPC1B, ASAH2, ATG5, ATP1A1, ATP2B1, BAIAP2, BET1L, BMP15, BRCA2, BRD7, BUB1, BUB1B, BUB3, C3, C4A, C6, C7, C8G, C9, CALD1, CAMK1, CASC3, CCNB1, CD276, CD59, CDC27, CDC40, CDC7, CDH15, CERS4, CERS5, CETN2, CFH, CHEK1, CHERP, CHMP2B, CLIP1, CLTB, CMAS, CNOT10, CPEB1, CPEB3, CRKL, CTBP2, CTNNB1, CTNNBL1, CTNND1, CTTN, DAAM1, DAB2IP, DAZAP1, DBT, DCTPP1, DHX36, DKC1, DLG2, DNM3, DNMT1, DYNC2LI1, EDC3, EHD4, EIF2S3, EIF3H, EIF4E2, ELMO2, ELOB, ESPL1, F11R, FARSB, FDFT1, FEN1, FGA, FGG, FLNA, FYN, GAR1, GDF9, GEMIN6, GEMIN8, GFPT2, GGA2, GGT6, GLA, GLG1, GLS2, GNA13, GNG2, GOT1, GTF2B, H3-3A, HERC4, HMGB1, HMMR, HNRNPA1, HNRNPC, HNRNPM, HSPB1, IMPA1, INHBA, INSRR, IST1, ITGB1, ITGB3, ITGB4, ITGB5, KDM3A, KIF23, KIT, KMT2C, KPNA2, KRT18, LAMB1, LLGL1, LMNB1, LMO7, LOC102724594, LPIN2, LSG1, MAD2L1, MAP2K1, MAP2K7, MAPK14, MAPKAPK5, MARCKS, MARCKSL1, MCM2, MCM6, MKNK1, MOS, MPZL1, MSH2, MSMO1, MTMR6, MTREX, MYLK, NAPRT, NCAM1, NCOA2, NCOA3, NDUFA2, NDUFA7, NDUFB5, NDUFV1, NEIL3, NGLY1, NTPCR, NUP107, NUP153, NUP160, NUP214, NUP37, NUP42, NUP85, ORC1, PABPN1L, PAH, PAIP1, PARD3, PARP1, PCNA, PEX1, PLA2G4A, PLAA, PLIN2, PLK1, PLRG1, PNLDC1, PNP, POLM, POLR2A, POLR2C, POLR2J, PPIH, PPIP5K2, PPP1R12A, PPP2R1B, PPP3R1, PRCP, PRKCH, PRPF3, PTTG1, RAB11A, RAB8A, RAE1, RALA, RARS2, RBBP4, RBBP5, RBM17, RBMX, RCOR1, RFC4, RFK, RGN, RPL11, RPS15A, RPS6KA3, RPS6KA4, RRBP1, SACM1L, SAP30, SBDS, SEC23B, SEMA4C, SF3A3, SH2B1, SLC16A3, SLC1A5, SMAP1, SMC1B, SMN1, SNF8, SNRNP40, SNRPC, SNRPF, SNX2, SORT1, SPART, SPTLC1, SRSF4, SSB, STAT3, STX10, STX12, STX3, STX6, STX7, STXBP5L, SUMO2, TACC3, TADA3, TAF5, TAF7, TARS1, TBC1D15, TCERG1, TCOF1, TGM2, THOC3, TJP1, TP63, TPM3, TPM4, TTF2, TUBAL3, TUBB, TYMS, UBA52, UBE2C, UBE2H, UBE2I, UBE2S, UBE2W, USP25, VAMP7, VCAN, VIM, VPS29, WASL, WBP11, WEE2, WIPF2, XAB2, XPC, XRCC1, ZFHX3

Column: Table_3.xlsx-Up_list-Gene_name
Caption: including 16 biological processes, 8 cellular components and 8 molecular functions (Figure 2 and **Supplementary Table S3**)  GO classification analysis  Click here for additional data file
Genes (370): AAMP, AASDHPPT, ABCB1, ACCSL, ACTL6A, ACTR2, AFG2A, AHSA1, AKIRIN2, ALDH18A1, APOA1, APOC3, AQR, ARF4, ARHGAP11A, ARIH1, ARL6IP1, ARPIN, ART3, ASAP1, ASPM, ATG5, ATL2, AURKC, BAIAP2, BANF1, BAZ1A, BCL2L10, BRCA2, BRD7, BTBD10, BUB1, BUB1B, BUB3, BYSL, C1orf35, C4A, C6, C7, C8G, C9, CAMK1, CASC3, CASP6, CBFB, CBLL1, CBX3, CCNB1, CCZ1, CDC123, CDC27, CDC40, CDC7, CDK11B, CDK9, CDKN2AIP, CENPE, CEP170, CEP44, CETN2, CHEK1, CHERP, CHMP2B, CKAP2, CLPX, CLYBL, CMTR1, COPG2, CRKL, CTBP2, CTBS, CTNNB1, CTNNBL1, CTNND1, CTTN, CYB5B, DAB2IP, DBT, DCAF7, DCTPP1, DDX17, DDX21, DDX43, DHX30, DLG5, DNAJB4, DNMT1, DONSON, DPY30, DR1, DRAP1, EIF4H, ENY2, ERH, ESPL1, ESS2, F11R, FBXL20, FDFT1, FEN1, FGA, FGG, FHIP1B, FMNL2, FUBP1, FYB2, FYN, GAR1, GCA, GFPT2, GLA, GLS2, GMNN, GNG2, GOLGA5, GOT1, GTF2B, H1-8, H3-3A, HELLS, HENMT1, HERC4, HMGB1, HMGB2, HMMR, HNRNPA1, HNRNPC, HNRNPF, HNRNPR, HNRNPU, HP, HPX, HVCN1, IMPA1, INHBA, INSRR, INTS3, IPO8, IQCB1, IRAG2, ISOC1, ITPRID2, JPH3, KANK1, KHDRBS2, KIF11, KIF14, KIF15, KIF18A, KIF20A, KIF20B, KIF23, KIF2C, KIF4A, KIFC1, KMT2C, KNSTRN, KPNA2, KPNA7, KRT18, LAMB1, LEPROT, LIN28A, LLGL1, LMNB1, LOC102724594, LONP2, LRRC40, LRRC42, LSR, LTV1, LZIC, MACROH2A2, MAP2K1, MAP2K7, MAPK14, MAPRE1, MASTL, MCM2, MCM6, MCMBP, MDK, MED6, MELK, METTL14, METTL3, MIA2, MICU2, MKLN1, MKNK1, MORC3, MOS, MSH2, MSMO1, MTA3, MTRES1, MTREX, MTSS1, NANS, NAPRT, NBEAL2, NCOA2, NCOA3, NDC80, NEIL3, NGLY1, NPM1, NPM3, NUDT15, NUF2, NUFIP2, NUP107, NUP133, NUP153, NUP160, NUP214, NUP35, NUP37, NUP42, NUP85, NUSAP1, ORC1, ORMDL1, PABPN1L, PACSIN2, PARL, PARP1, PBK, PCNA, PCNP, PITRM1, PLA2G4A, PLAA, PLK1, PLRG1, PNP, POLR2A, POLR2C, POLR2J, PPIH, PPIP5K2, PPP2CB, PPP2R1B, PPP4R3A, PRCP, PRKAR1A, PRKCH, PRPF3, PRPSAP2, PRRG1, PSMD5, PSMD9, PTTG1, QKI, RAB21, RAB25, RADIL, RAE1, RALA, RARS2, RBBP4, RBBP5, RBBP7, RBM17, RBM4B, RCBTB2, RCC2, RCN2, RCOR1, RFC4, RFK, RGS16, RHPN2, RMC1, RNF113A, RPS6KA4, SACM1L, SAP30, SASS6, SBDS, SCAF8, SEMA4C, SF3A3, SGF29, SH2B1, SH3BGRL, SH3PXD2A, SIN3A, SKA1, SLBP, SLC1A5, SLC25A13, SMARCA5, SMC1B, SMCHD1, SMN1, SMU1, SNRNP40, SNRPC, SNRPF, SNX2, SPAST, SPECC1L, SPTLC1, SRSF4, SSB, STAT3, STK35, STK38, STX10, STX12, STX3, STX6, STX7, STXBP5L, SUMO2, SUPT5H, SYNCRIP, SYTL4, TACC3, TADA3, TAF5, TARDBP, TARS1, TBC1D15, TBCC, TCERG1, TERF2IP, TESC, THOC3, TIAL1, TIPIN, TMED4, TMEM109, TMEM33, TNPO1, TRAPPC3, TRMT5, TTC5, TUBAL3, TXNDC9, TYMS, TYW1, U2AF2, UBAC2, UBE2C, UBE2H, UBE2I, UBE2W, UBXN4, UHRF2, USP25, VAMP7, VCAN, VRK1, WBP11, WDHD1, WDR19, WDR45B, WEE2, WTAP, XAB2, XPC, XPO4, YAP1, ZDHHC13, ZFAND2A, ZFAND5, ZSWIM3, ZWINT

Column: Table_3.xlsx-Regulated_list-Gene_name
Caption: including 16 biological processes, 8 cellular components and 8 molecular functions (Figure 2 and **Supplementary Table S3**)  GO classification analysis  Click here for additional data file
Genes (626): AAMP, AASDHPPT, ABCB1, ABCF1, ACACA, ACCSL, ACLY, ACSBG1, ACTL6A, ACTR2, ACYP1, ADAD1, ADGRG1, AFDN, AFG2A, AGFG1, AHSA1, AIMP1, AKAP1, AKAP13, AKIRIN2, ALDH18A1, AMIGO2, ANXA1, ANXA2, ANXA4, APBA1, APLP2, APOA1, APOC3, AQR, ARAP1, ARF4, ARFGAP1, ARFGAP2, ARFGAP3, ARG2, ARHGAP11A, ARHGEF7, ARIH1, ARL6IP1, ARPC1B, ARPIN, ART3, ASAP1, ASPM, ATF7, ATG5, ATL2, ATP1A1, ATP1B3, ATP2B1, AURKC, BAIAP2, BAIAP2L1, BANF1, BAZ1A, BCL2L10, BET1L, BMP15, BRCA2, BRD7, BSG, BTBD10, BUB1, BUB1B, BUB3, BYSL, C1orf35, C3, C4A, C6, C7, C8G, C9, CALD1, CAMK1, CAPRIN2, CASC3, CASP6, CBFB, CBLL1, CBX3, CCDC124, CCNB1, CCZ1, CD276, CD2BP2, CD59, CD5L, CDC123, CDC27, CDC40, CDC7, CDH15, CDK11B, CDK9, CDKN2AIP, CENPE, CEP170, CEP44, CERS4, CERS5, CETN2, CHEK1, CHERP, CHL1, CHMP2B, CIP2A, CKAP2, CLPX, CLTB, CLYBL, CMTR1, CNBP, CNN2, CNOT10, CNOT11, COPG2, CORO1C, CPD, CPEB1, CPEB3, CRKL, CSDE1, CSK, CTBP2, CTBS, CTNNB1, CTNNBL1, CTNND1, CTTN, CYB5B, CYSTM1, DAAM1, DAB2IP, DAZAP1, DBT, DCAF7, DCAF8, DCTPP1, DDX17, DDX21, DDX4, DDX43, DHX30, DHX36, DKC1, DLG2, DLG5, DNAJA4, DNAJB4, DNM3, DNMT1, DONSON, DPY30, DR1, DRAP1, EDC3, EDF1, EFHD2, EHBP1, EHD4, EIF2S3, EIF3H, EIF4E2, EIF4ENIF1, EIF4H, ELAVL2, ELMO2, ELOB, ENY2, ERH, ESPL1, ESRP1, ESS2, ESYT3, F11R, FARSB, FBXL20, FDFT1, FEN1, FGA, FGG, FHIP1B, FKBP8, FLNA, FMNL2, FMR1, FSCN1, FSD1, FSTL3, FUBP1, FYB2, FYN, GAR1, GCA, GDF9, GEMIN6, GFPT2, GGA2, GGT6, GLA, GLG1, GLS2, GMNN, GNA13, GNG2, GOLGA2, GOLGA3, GOLGA5, GOT1, GRSF1, GTF2B, GTSF1, H1-3, H1-4, H1-8, H3-3A, HDLBP, HELLS, HENMT1, HERC4, HMGB1, HMGB2, HMMR, HNRNPA1, HNRNPA2B1, HNRNPC, HNRNPD, HNRNPF, HNRNPL, HNRNPM, HNRNPR, HNRNPU, HNRNPUL2, HP, HPX, HSPB1, HVCN1, IGFBP7, IMPA1, INHBA, INSRR, INTS3, IPO8, IQCB1, IRAG2, ISOC1, IST1, ITGB1, ITGB3, ITGB4, ITPRID2, JAM2, JPH3, JPT1, KANK1, KHDRBS2, KIF11, KIF14, KIF15, KIF18A, KIF20A, KIF20B, KIF23, KIF2C, KIF4A, KIFC1, KIT, KLHL11, KMT2C, KNSTRN, KPNA2, KPNA7, KRT18, LAMB1, LARP7, LCP1, LEPROT, LGALS8, LIN28A, LLGL1, LMNB1, LMO7, LOC102724594, LONP2, LRRC40, LRRC42, LSG1, LSR, LTV1, LZIC, MACROH2A2, MAEL, MAP1S, MAP2K1, MAP2K7, MAPK14, MAPKAPK5, MAPRE1, MAPT, MARCKS, MARCKSL1, MARF1, MARK1, MARK2, MARK3, MASTL, MCM2, MCM6, MCMBP, MDK, MED6, MED7, MELK, METTL14, METTL3, MIA2, MICU2, MKLN1, MKNK1, MORC3, MOS, MPZL1, MRPL37, MRPL58, MSH2, MSMO1, MTA3, MTMR2, MTMR6, MTRES1, MTREX, MTSS1, MVD, MYLK, MYO1B, MYO1E, MYO5B, NANS, NAPRT, NBEAL2, NCAM1, NCKIPSD, NCOA2, NCOA3, NDC80, NDUFA2, NDUFA7, NDUFB5, NDUFV1, NEIL3, NGLY1, NISCH, NPM1, NPM3, NRBP1, NTPCR, NUCLEOLIN, NUDCD3, NUDT15, NUF2, NUFIP2, NUP107, NUP133, NUP153, NUP160, NUP214, NUP35, NUP37, NUP42, NUP85, NUSAP1, ORC1, ORMDL1, PABPN1L, PACSIN2, PAH, PAIP1, PALLD, PARD3, PARD3B, PARL, PARP1, PBK, PCNA, PCNP, PDLIM2, PDS5A, PELP1, PEX1, PHEX, PIH1D1, PITRM1, PLA2G4A, PLAA, PLEKHG1, PLIN2, PLK1, PLRG1, PLS3, PLXNB2, PNLDC1, PNP, POLM, POLR2A, POLR2C, POLR2J, PPIH, PPIP5K2, PPP1R12A, PPP2CB, PPP2R1B, PPP3R1, PPP4R3A, PRCP, PRKAR1A, PRKCH, PRPF3, PRPSAP2, PRRC2A, PRRG1, PSMD5, PSMD9, PSPC1, PTBP2, PTK2, PTTG1, QKI, RAB11A, RAB21, RAB25, RAB8A, RABAC1, RADIL, RAE1, RAI14, RALA, RALGAPA1, RAP2A, RARRES1, RARS2, RBBP4, RBBP5, RBBP7, RBM17, RBM4B, RBMX, RBPMS2, RCBTB2, RCC2, RCN2, RCOR1, RFC4, RFK, RGN, RGS16, RHPN2, RMC1, RNASEK, RNF113A, RNF213, RPL11, RPS15A, RPS6KA3, RPS6KA4, RRAGC, RRBP1, S100A13, SACM1L, SAP30, SASS6, SBDS, SCAF8, SDHAF2, SEC23B, SEC24D, SEMA4C, SERBP1, SET, SF3A3, SFPQ, SGF29, SH2B1, SH3BGRL, SH3PXD2A, SIN3A, SKA1, SLBP, SLC16A1, SLC16A3, SLC1A5, SLC25A13, SLC39A10, SMAP1, SMARCA5, SMC1B, SMCHD1, SMN1, SMU1, SNF8, SNRNP40, SNRPC, SNRPF, SNX2, SORT1, SPAST, SPATS2, SPECC1L, SPP2, SPTLC1, SRI, SRRM2, SRSF4, SSB, STAT3, STK26, STK31, STK35, STK38, STX10, STX12, STX3, STX6, STX7, STX8, STXBP3, STXBP5L, SUB1, SUMO2, SUPT5H, SYNCRIP, SYNRG, SYT5, SYTL3, SYTL4, TACC3, TADA3, TAF5, TAF7, TARDBP, TARS1, TBC1D15, TBCC, TCERG1, TCOF1, TCP11, TDRD1, TDRD10, TDRKH, TERF2IP, TESC, TGM2, THOC3, TIAL1, TIPIN, TJP1, TMED4, TMEM109, TMEM245, TMEM33, TNPO1, TOMM70, TP63, TPM4, TRAPPC3, TRIOBP, TRMT5, TTC4, TTC5, TTF2, TUBAL3, TUBB, TXNDC9, TYMS, TYW1, U2AF2, UBA52, UBAC2, UBAP1, UBAP2, UBAP2L, UBE2C, UBE2H, UBE2I, UBE2W, UBXN4, UHRF2, USP16, USP25, VAMP7, VCAN, VIM, VLDLR, VPS29, VPS8, VRK1, WASL, WBP11, WDHD1, WDR19, WDR45B, WEE2, WIPF2, WNK3, WTAP, XAB2, XPC, XPO4, XRCC1, YAP1, YBX2, YBX3, YTHDF1, YTHDF2, ZAR1, ZDHHC13, ZFAND2A, ZFAND5, ZFHX3, ZGLP1, ZNF182, ZNF19, ZSWIM3, ZWINT
